Source: Rummagene, which extracts columns of genes from supplementary tables. Genes are given as human symbols even where the study used another organism, and not in the table's order.

Genes (115): RECQL4, CDCA5, RIBC2, NEURL1B, E2F7, TYMS, TMEM62, WDR62, HELLS, SLC41A1, NXPH4, TRERF1, KIF20A, TCF19, PLK4, DTL, IDH1, CENPF, PRR11, TACC3, SKA3, TONSL, ZNF652, PIF1, CDCA8, NCAPG, CHRNA2, TOP2A, AKR1C3, CIT, HJURP, ZNF367, TPX2, RNFT2, CKAP2L, SELENOP, AKR1D1, CD163L1, HAS3, FOXM1, KIF11, MAMSTR, GTSE1, SHCBP1, DEPDC1B, GAS2L3, NCAPH, ESPL1, OIP5, RAD51, ACE, RAD54L, E2F1, SPC25, APLP2, TMOD1, CDC20, CEP55, CD9, CEP152, TROAP, CC2D2A, KIF18B, BUB1B, ANLN, RBP1, PKMYT1, MKI67, TICRR, CDC45, SYBU, PCYOX1L, CDK1, KIF18A, IQGAP3, FANCA, FAM161A, LMNB1, ARHGAP11A, MCM10, ITGA2B, CENPE, RRM2, KIF2C, CENPK, MCCC2, ASPM, UHRF1, XYLT1, E2F8, CDCA3, KCNAB2, E2F2, SPAG5, KIF15, BUB1, SPC24, CENPI, AMDHD1, PARM1, ASF1B, CDT1, SKA1, HMGB2, POLQ, CLSPN, MCM2, APOBEC3B, SACK1D, ARHGEF19, NRM, CAMK1D, FAM216A, KIF4A, BLM
Column: 41523_2026_993_MOESM2_ESM.xlsx-Supplementary_Table_5-Symbol

Paper: PMC13645744
